Gene lists read by software from the paper's tables and supplementary files (Rummagene). Names were converted to human gene symbols, whatever the organism studied; row order is not kept.

Genes (120): GLIS3, DZIP1, POU2F3, NPAS2, ZNF462, ARNT2, TBX3, CTCFL, ZNF704, TCF24, ALX4, ETV1, TFEC, PRRX1, BARX2, NR2F1, ZNF454, PKNOX2, ZNF521, TCF7L1, ZNF365, MEOX1, FOXL1, TBX2, NPAS3, TCF7, STAT4, POU6F2, RFX4, NEUROG2, RHOXF2, PBX1, MECOM, ASCL1, TCF7L2, ZFHX4, ZBTB16, GRHL2, ZIC2, IRX4, SIX4, ZBTB46, PRDM6, HOXD3, RORA, TBX18, PPARG, SOX8, MEIS2, EMX1, NACC2, FOXP3, SOX2, TSHZ2, ISX, GLIS2, SCRT1, BNC2, SATB2, ZNF750, KCNIP3, SPIC, ZNF214, ZBTB7C, ZNF385D, ZNF697, SIX1, LIN28B, ZFPM2, HOXC9, IKZF2, CXXC4, CEBPA, EBF3, FOXP2, ESRRG, SMAD1, FOXG1, TP63, ZNF366, MAF, RORC, TBX15, TSHZ3, EOMES, ARX, ZNF648, GATA2, MEIS3, FOXH1, FOXD1, FOXB1, ZNF205, ZNF878, HES7, NR2F2, EPAS1, NR3C2, HNF4A, BCL11B, ONECUT1, POU3F2, ZIM3, NFIB, MEIS1, ONECUT2, SOX10, TBX1, HLF, HOXA13, LBX2, MSC, TFAP2A, HES5, HIC1, PGR, OTX1, SALL4, GLI2, SHOX2
Column: mmc7.xlsx-TFClusters_-_Fig5A-Cluster1

Genes (17): BARHL1, FOXP1, SCX, LEF1, RHOXF2B, PRDM8, THRA, HIVEP1, KLF14, TBPL2, PBX3, CREB3L2, CPEB1, TRPS1, RXRA, MXI1, TEAD2
Column: mmc7.xlsx-TFClusters_-_Fig5A-Cluster2

Genes (37): ZNF699, POU1F1, INSM2, NR2E3, MYRF, TEAD3, ZBTB20, SP4, ZNF583, SOX6, PHOX2A, ZEB2, RAX2, ZSCAN31, ZNF471, ZNF233, GATA1, ZNF80, NFE2L3, RARB, ZNF483, ZFP2, PROX2, LHX4, ZNF540, NR1I3, ZNF460, EBF2, TET2, SEBOX, POU5F2, TCF4, SOX15, CLOCK, FOXD4L6, SETBP1, DMRTA1
Column: mmc7.xlsx-TFClusters_-_Fig5A-Cluster3

Genes (34): HIVEP3, PLAGL2, POU2AF1, ATF6B, KMT2B, ZNF706, ZNF296, ZNF213, IRX6, HHEX, FOXP4, MBD6, SP2, ZNF628, CHAMP1, MYT1, ZNF469, ZNF414, ZFP57, HSF5, KLF5, ZNF865, ELF3, ZNF592, PRR12, NR1D1, KLF16, HOXB4, ZNF354C, WIZ, ERF, CIC, MYPOP, KLF2
Column: mmc7.xlsx-TFClusters_-_Fig5A-Cluster4

Genes (13): EBF1, HOXA5, MYBL1, BCL6, PLAG1, ZBED2, HIF1A, ZNF215, ZNF608, TRERF1, AHR, PRDM15, MEF2B
Column: mmc7.xlsx-TFClusters_-_Fig5A-Cluster5

Genes (60): TBX10, FOS, ZNF319, ZNF703, FOXM1, EGR4, SREBF2, MAZ, CSRNP1, SLC2A4RG, OSR2, EGR1, JUN, POU4F1, SRF, KLF13, NPAS1, TERF2, ZNF598, HES1, DNMT1, POU3F1, SPI1, E2F1, HOXA7, E2F2, TP53, EGR3, SNAI1, HMGA1, ELK3, CREM, HES6, FOSB, CENPA, EGR2, NR4A1, ZNF367, KLF4, CBX2, YBX2, TCF3, KLF6, RUNX3, NHLH1, KLF10, MIXL1, JUND, CAMTA1, E2F8, POU2F2, SOX9, USF2, DLX2, JUNB, NR4A2, KLF15, MYBL2, TFDP1, GFI1B
Column: mmc7.xlsx-TFClusters_-_Fig5A-Cluster6

Genes (1018): BASP1, PDCD4, TMEM163, ST14, JSRP1, ANKRD13A, SLC39A13, GCSAM, INPP5D, FCHSD2, HHEX, CLEC16A, ARF6, COBLL1, AZIN1, TVP23A, ST3GAL1, SIAH2, ABCG1, ARL4C, NLK, SNX10, PPP2R5C, CTCFL, RUBCNL, NOL11, GPR160, BICD1, CPA6, RASGRP3, SPACA1, STK17B, PREX1, MSH6, DCAF12, ALCAM, ARRDC2, RAC2, ILDR1, ISG20, PROC, PRKD3, PHKB, OSBPL3, TANK, ARHGEF18, PALM2AKAP2, JADE2, HERPUD2, PLGRKT, ARID1B, PRKCH, CYTH1, CIC, CHD9, SNAP23, SH3PXD2A, WASF2, AKNA, CEPT1, VAV2, SMARCB1, PLEKHG4B, ANKRD33B, WNT10A, TFEB, NCOR2, BCL7A, RALGDS, ZNF395, NCOA3, NUAK2, HLA-DMA, MYO9B, MCL1, TLR10, CTIF, RABAC1, TNFRSF13B, ACSF3, PDE7A, SREBF1, RNGTT, UTRN, JAK1, TBC1D1, TCF3, RUBCN, GNG7, TRAK1, ZDHHC14, IRF2BP2, MEF2C, LSM14A, GDI2, ACKR3, GPR15LG, SMNDC1, GTF2I, CDKN1B, ENO4, CELF2, GNB1, CD72, FAM3C, ITPRIP, NDUFC1, HMGB1, PTMA, EHD3, TSPAN14, TASOR2, CSNK1D, HIF1A, UHRF2, STEAP1B, FOXO1, QRSL1, CD180, KSR2, SYNE3, KLF12, GCNT2, MAP3K1, MAPKAPK2, GGA2, LYN, REV3L, HLA-DQB1, RGCC, SESN3, UNC5D, SLC15A4, PPP3CC, GH1, FMNL3, CCDC68, ACP5, ZC3H12D, HDAC1, PACS1, BICRAL, WIPF1, CCDC102A, SUGCT, DPEP2, PALD1, UBE2G1, BLK, FSCN2, TP73, APOBEC3H, INPP5F, CRB2, MSI2, EEPD1, STAG3, BRD4, TTC9, PRDM15, PTPRJ, SCIMP, ZBTB38, HLA-DOA, NOTCH2, ACTN4, LSM7, TENT4A, NR1D1, NOL4L, PLEKHG7, ARAP1, CCDC141, EPN2, DUSP1, UVRAG, SPSB1, TBCD, EVI2B, RMI2, ANKRD46, TFEC, KDM6B, FAABTP, CPNE5, GCM1, FOXN3, IRF1, TTC7A, QSOX2, TACC1, SPATA13, PELI1, ZWINT, SYK, SREBF2, IRF8, CRYBG1, FAM167A, NRROS, TXNIP, NFATC1, NDUFV2, IFNAR2, NLRC5, MAD1L1, CTCF, FAM76B, PTPN18, TRAF5, LEF1, IDO2, CD82, CLIC4, EPS15L1, FBRSL1, NFATC2, YWHAZ, TOX, STK40, PPM1K, HIRA, MGAT5, TMEM131, ENTPD4, ADARB1, ZHX2, SAMSN1, ETV6, PACSIN2, TLK1, PRKCD, PAX5, LNPEP, ATF7IP, DENND4A, MARCHF3, NEK7, SLC1A4, LMNB1, WNT16, ZC3HAV1, LYZL2, SERINC5, RHBDD1, RASSF2, RUMY2, ILRUN, SIM1, ATP8A1, ARHGAP25, YWHAE, LRRFIP1, BTLA, NNMT, CD37, SNN, SGSM3, N4BP3, SEMA4D, RAB35, VXN, AGO2, SLC7A7, MYO1A, CD86, FKBP5, KLF2, GPR132, SEMA4B, KDM4B, TK2, GSAP, LMO2, B3GNT7, CEMIP2, HLA-DRA, PHF19, LRRIQ4, PRELP, ELK3, CABLES1, LYST, SRGN, QPCT, MEX3C, KLHL6, CD27, SETBP1, HES1, SETX, TBC1D22A, FNBP1, KANSL1, CDK14, DRC10, ATXN1, RGS13, RABGAP1L, SYPL1, SERHL2, LONRF2, IL21R, IQCB1, PILRB, PRTFDC1, OSBPL10, SHISAL2A, PTPRC, CLNK, PMAIP1, DIAPH1, DNM3, GRHPR, EDEM1, RNF144B, ZNF595, TEC, SNED1, FYN, LY75-CD302, UBE2J1, HOOK2, CMTM7, LRRK1, TRAF1, SIK3, ARHGDIB, HNRNPUL1, MME, UBAC2, SPTBN5, PIK3CD, KDM2B, LYRM7, TCF4, CYFIP2, EBF1, CAMKK2, GATAD2A, SYNE1, CFAP20DC, TESC, ARHGAP15, CUL3, SEL1L3, DNAJC15, NFATC3, FLI1, AOC1, VAV3, ADGRE5, HDLBP, STX10, SERP1, PRDM2, ENPP6, NSD3, ICOSLG, RESF1, ADCY7, FGD2, DTNB, MARCHF1, TENT5C, KCNK12, EP400, USP6NL, EPC1, TMEM121, TIFA, ESM1, HTR3A, KCNN4, B3GLCT, DUSP22, KYNU, XYLT1, KARS1, WEE1, NADK, DNAJC5B, ETS1, LBH, GPR17, MOB3A, USP12, DAPP1, MYCBP2, LY9, ST8SIA4, ABCC1, PIM1, ZFP36L1, IFITM3, UBE2N, WDFY4, NDUFAF6, ADTRP, SIPA1L3, ERCC1, TMEM209, LRCH3, LONRF1, TRIO, DHTKD1, ITPKB, PLEKHA2, MED26, RAPGEF1, DOCK10, SGPP1, SETD1B, SORL1, BFSP2, TM9SF2, CCND3, CREB1, FCMR, NINJ2, RMC1, EXT1, TNFRSF8, TRIM2, MS4A12, HLA-DQA1, OGDH, ADORA2A, RHEX, TRAM2, LAT2, IGF2BP3, TLE3, DUSP2, LY86, MYO1E, RPTOR, DDIT4, RTP5, PAG1, CLEC2D, ANO3, ST3GAL5, ADAMDEC1, TRIM8, RNF44, CD44, IRAK2, PRKRIP1, EYA3, ANKRD44, PTGER4, CPM, KIF2C, JARID2, MBNL1, GAB1, SLC14A2, ZMYND8, CBFA2T3, LBR, CXCR4, ADORA3, SMAD3, PLEKHG1, MGAT3, HIVEP2, GNB5, CCDC69, USPL1, RASSF6, SLC38A2, TRANK1, ZNF217, HERPUD1, TRIB1, IRF4, RUMY1, P2RX1, LHFPL2, SERPINA9, SNX5, ST6GALNAC6, TNFSF9, FCRL3, CELSR1, TNIP1, RAD51B, LCP1, GATD3, SAXO6, RABGEF1, IFNGR2, SLC9A9, GPR152, GCNT3, VASH1, KLHDC4, CXXC5, SLC2A5, NEK6, MCM5, STK10, H3C14, RFTN1, ARID1A, EEA1, DNMT3A, STX7, TMSB10, CHST11, WDR74, OLFML2A, ADAM28, COTL1, CCR6, CCDC88C, ARHGEF2, MIDN, IDH2, MBP, MAP3K5, GRAPL, ERAP2, MCM3, RFC1, BCAS4, TPM4, PARP14, TEX44, CA8, BACH2, RORA, CDC42SE2, STK24, COL19A1, OTULIN, NFYC, NUDCD3, BIRC3, SPMIP7, KLF9, MMP7, VPREB1, RASGEF1B, SH3TC1, HIVEP3, AIM2, KISS1R, TNFRSF1B, PRCD, IRAG1, USP7, IGSF9, RIN3, FMNL1, SH2B3, SPEN, ENTPD1, BCL2L1, PRM1, PXK, DUSP10, RELT, CD47, IL4R, RNFT2, GPT2, SPAG1, PBX4, FOXP1, RBM38, KDM8, PIM3, NR4A1, GZF1, MAP4K4, RBM33, EGR3, LIMK1, HIVEP1, KDM4C, TACC3, GMPR, ASB13, BCL2A1, SH3GL1, EML4, PLCG2, KRAS, KCNS1, NAIF1, HSPA8, DENND3, CD58, SH3BGRL3, ZBTB20, IL6, PNKD, MDFIC, SAG, BCL11A, PPP6R1, FSHR, SLC27A3, SYTL3, RCSD1, PTEN, CDKN1A, GRK2, SOX9, SIAH1, GNG2, LARP1, CLEC17A, PLXND1, SPTBN1, GGA3, ELMO1, ZMIZ1, CCDC191, GRAP, LRRC32, DNAJC12, MS4A1, CD300LB, RNASET2, AHNAK, MTG1, FBXO28, C5orf15, SERTAD2, EIF2AK3, ZNF532, MORN3, CFAP126, TRAPPC3, ARRDC4, PDS5A, SNX9, MED13L, IRAG2, CLCN7, SSH2, CCR7, E2F2, MTDH, MAPRE2, EMP3, SYNE2, LOXL2, POLR3K, TIAM2, FLT3, TNK2, RAB11FIP4, DNAJB12, CSNK1E, BMP2K, CCDC12, NUGGC, RHOBTB2, TBL1XR1, DCLK2, NCK2, INPP5A, KIAA0040, TGFBR2, CEACAM21, RGS10, TXLNB, FIGNL1, RGS1, SLC45A4, SYCP3, SH3BP5, SLAMF6, TSPAN33, MYL4, ZPBP2, PLXNB2, DAD1, CASTOR1, CCND2, IKZF1, DNTT, AMN1, CORO2A, PRKAR1B, ACTB, NOSIP, DDIAS, STAM, TMEM154, TMC6, KLF6, PTP4A2, SPATA31D1, TXNDC5, PNOC, PEX26, UGT2B17, ABCA6, RUMY4, MPEG1, S1PR4, RNF19B, MMP17, SH3BP2, ASB2, GPR183, SNX29, ARFGEF2, NR3C1, ECHDC3, TESPA1, SGK1, MTERF4, ARHGEF7, MCTP2, EEIG1, MTSS1, RASA3, PIK3AP1, HSH2D, IL40, SRSF3, ST3GAL2, PTGIS, CARNS1, MAPK13, KATNAL1, BANP, MAN1A1, POLR1A, IQSEC1, DENND2D, CAMK2D, SF1, ZNF365, GRAMD4, SNX8, CMIP, LAIR1, CD83, MYO18A, EPS15, BCAR3, FCRL5, LPP, POLI, MYH9, MRPS27, IKZF3, MEF2A, PUS10, SEMA7A, ARSG, CR2, CDK5R1, ECE1, GARRE1, FAM187B, ZFAND3, NBPF10, STAT5B, SP100, GAB2, TRAF3, IER5, TAGAP, DTWD2, SUSD1, FAM20B, PIK3IP1, GPCPD1, STK17A, SERPINF1, UBALD2, TMEM243, NEB, SFMBT1, LYPLAL1, RIPOR2, UBASH3B, ST6GAL1, ZNF608, FCRLB, ITSN2, TSSC4, PPTC7, SH3BP5L, SERP2, ARHGAP17, TRIM69, XXYLT1, PRKCB, SMAP2, TTLL11, ALPL, FCRL1, RUNX3, SLC23A2, SPRY2, CTDP1, NLRP6, RAPGEF5, ASF1A, NAGK, CD80, CD74, ALKAL2, RRAS2, ADAM19, ZDHHC19, TEF, DIP2C, SEMA4A, LIMS1, VANGL2, CRYGS, CYRIA, SUSD6, IL2RA, ZNF831, SIK1, APBB1IP, CHRAC1, PTK2B, PRDM4, PDE4A, MAP3K14, NUMB, RHOH, RREB1, CDH11, TNFRSF13C, GALNT2, DIPK1A, UCP2, CHIT1, SAMD15, ERGIC1, BICD2, TBC1D2B, NFKBIZ, ADA, TPK1, FAM13B, ARID5B, RFX3, DNMBP, CLCN6, SLC38A1, DTNBP1, CYTIP, FCER2, RAB11FIP1, SMCHD1, PLEKHF2, SYBU, FIRRM, EHD1, E2F5, TAFA2, CIITA, DUSP29, HDAC9, PTPA, MGAT5B, ZCCHC7, CROCC, SEPTIN9, PATL2, MACROD2, MTCL2, PDE4D, RASSF5, DRAM1, RAPGEF6, VOPP1, GPR3, B4GALT1, STIM2, PTPN1, CFLAR, FOS, CBLB, OTUD1, TPD52, GINS3, BOD1, THEMIS2, EVL, NAXD, FOXK1, MDM4, BET1, TOP3B, CLDN23, ADAM17, FAM117A, ARMH3, STAMBPL1, CREB3L2, SCML4, IL16, VPS37B, ID2, SLC39A10, BIK, PTAFR, USP3, BCL2, SLAMF1, SFTPB, MYBPC2, STRBP, RARA, ASXL1, IGLL5, FAM78A, ZC3H7A, PLA2G15, LHPP, CUX1, GRID1, NIN, LRCH1, GYPC, SLC37A1, P2RY14, SDK2, ELF1, ZNF80, KLF13, P2RY12, NRN1, ACO2, SEPHS2, EAPP, PRKCE, MEF2D, IRF2, SYVN1, TLE4, ANP32B, CAPN14, XRRA1, FGR, LIN9, PPP1R16B, MCPH1, KLHL14, HDAC7, GPM6A, GSN, IMMP2L, ITGB1, ACTR3, SLC6A6, FAM107B, CD5, HMCES, RIPOR1, LPIN1, PDE4B, SLA, PCGF5, ICA1, BTBD19, TNFAIP8, RAPGEF3, IL10RA, TMEM131L, FOXJ2, SMAD7, JMJD1C, BMF, CWC27, PRAG1, CDC42EP3, AKAP13, GFOD1, TOP1, RHOQ, SLC44A2, RPRD1B, BANK1, WIPI2, MICAL3, BPTF, VRK2, BCL6, ZNF92, SPRED2, TFB1M, ANKDD1A, MORC3, LPCAT1, RAD51AP2, SELPLG, NUDT3, PLEK, IL20RA, SELENOO, MAP3K8, MAST3, PIP5K1B, ZFAND4, NUDT5, PIP4K2A, TYMP, DTX1, CAPZB, GAS7, PISD, CHRNA9
Column: mmc5.xlsx-BCLvHCB_SEs-Unnamed_21; mmc5.xlsx-CLLvHCB_SEs-Unnamed_21; mmc5.xlsx-DLBCLvHCB_SEs-Unnamed_21; mmc5.xlsx-FLvHCB_SEs-Unnamed_21

Genes (1020): NR4A1, VANGL2, TPM4, UBE2J1, ARHGAP25, EGR3, S1PR4, PLEKHG1, MORN3, CDK5R1, ALCAM, CBFA2T3, HDLBP, FOS, MCPH1, IER5, ENTPD4, REV3L, DTNBP1, KATNAL1, PMAIP1, AMN1, NDUFC1, TFEC, PRKCD, CCDC69, DRC10, PELI1, CYTH1, TMC6, TP73, GGA2, STK24, BFSP2, EHD1, ISG20, POLI, LYPLAL1, PPM1K, RUBCNL, CLCN6, TYMP, MTG1, CELSR1, E2F5, SNX29, SIPA1L3, SYBU, BMP2K, HIVEP1, XYLT1, CLEC17A, RFC1, GFOD1, PTGER4, CA8, RNF19B, ANO3, UBASH3B, AOC1, P2RY12, OSBPL10, LSM14A, PRKCE, ANKRD46, SMAP2, LMNB1, SMNDC1, DOCK10, FOXK1, PCGF5, FOXP1, DCAF12, CCDC102A, CELF2, EPS15, NAXD, JAK1, POLR1A, ERCC1, CTIF, RIPOR1, NCOA3, GNG7, ZC3HAV1, SETX, ACO2, FCRL1, SNED1, TESC, TNFSF9, ADTRP, NR3C1, NUGGC, PDE4D, SLC7A7, MBNL1, ADGRE5, PRKAR1B, FMNL3, MAD1L1, FIGNL1, CEACAM21, IKZF1, OLFML2A, RMC1, LYRM7, TFEB, CEPT1, TLR10, BTBD19, GPT2, FGD2, ARRDC2, OTULIN, ZPBP2, BRD4, PHF19, TRIM69, SMCHD1, CD80, NEK7, PDE7A, ZNF217, TRIM8, RUMY4, SAG, PPP1R16B, SYNE3, BCAR3, SH3GL1, CSNK1E, DPEP2, VOPP1, CD44, ARID5B, EAPP, ST3GAL1, TIAM2, DUSP2, RARA, GCNT2, WNT10A, ZCCHC7, SPTBN5, SLC38A1, WNT16, KLHL6, MTERF4, RFX3, IL20RA, B3GNT7, PIP5K1B, MCTP2, KCNK12, CAPZB, SLC44A2, RUMY2, IRAK2, ZNF395, CCDC12, SSH2, NOSIP, TRANK1, MEF2A, HIRA, IMMP2L, ACTR3, P2RY14, PNKD, COL19A1, PTGIS, UVRAG, MCM3, LPP, SLA, PIK3CD, TNFAIP8, MED26, HMCES, LBR, SIAH1, CEMIP2, DUSP29, TEX44, RHBDD1, SLAMF6, MTCL2, RORA, ACKR3, TMSB10, PRM1, ZWINT, PTPRJ, ARF6, MYL4, EML4, IDH2, RBM38, SPRED2, KDM6B, EHD3, P2RX1, UTRN, RPTOR, MGAT5B, OTUD1, STEAP1B, LYZL2, NFATC1, VAV3, ITPKB, SFMBT1, GARRE1, MED13L, UBALD2, CHRAC1, ITSN2, LAIR1, DTWD2, EP400, CTDP1, RUNX3, LMO2, RFTN1, SELPLG, MTSS1, FNBP1, ARAP1, FAM167A, CHIT1, INPP5F, TAGAP, TANK, TRAM2, TBL1XR1, SPATA31D1, SYCP3, TCF3, RASGRP3, ZNF532, TCF4, CFAP126, NIN, ARHGEF2, YWHAZ, NEB, TXNIP, RNASET2, C5orf15, ENPP6, FAM76B, SNX10, SEPTIN9, LRRK1, SP100, MAST3, GYPC, TSSC4, NEK6, SH3PXD2A, MCM5, FLI1, MDFIC, ANKRD44, DENND2D, GGA3, SERP1, RABGAP1L, LHFPL2, PIP4K2A, KIAA0040, FCRLB, PLEKHF2, NUDT5, IQCB1, GPR17, PROC, USPL1, DUSP1, KDM2B, IFITM3, DNAJC12, OGDH, SH3BP2, ALKAL2, BTLA, CDK14, NR1D1, RCSD1, TMEM209, QPCT, SLC27A3, IL10RA, TM9SF2, PTP4A2, CD180, TBCD, SLC38A2, SH3BP5L, ETV6, RAB11FIP1, MS4A12, GPR160, RABGEF1, BOD1, ZNF80, RUBCN, ABCC1, MGAT5, BPTF, ADAM28, RABAC1, TLK1, SLC39A10, PPP2R5C, PLXND1, HIVEP3, ST6GAL1, STK40, ZFP36L1, MGAT3, VXN, PEX26, DIP2C, ZNF595, RBM33, PTPRC, MMP17, CARNS1, SYPL1, TASOR2, TRIB1, GCSAM, ID2, CIC, SUSD6, NUDT3, SPTBN1, MMP7, ARRDC4, EYA3, RAB11FIP4, DNM3, SH3BP5, CABLES1, PACSIN2, RALGDS, SEMA4B, NOTCH2, MYO18A, UGT2B17, CMTM7, HIVEP2, IL40, GRAPL, NOL11, UHRF2, TTC9, STK17A, TNIP1, LPIN1, CROCC, ZBTB20, STAM, RUMY1, PTAFR, GNG2, DHTKD1, TXLNB, RESF1, SETD1B, HLA-DQB1, SNAP23, NCOR2, GNB5, IRAG1, TACC3, RHEX, ZNF92, PRDM4, ARSG, ALPL, CYFIP2, SOX9, MAP3K5, CRB2, AKAP13, KCNS1, SF1, SERP2, ZMIZ1, LRCH1, MRPS27, RRAS2, TMEM131, GPM6A, BLK, SMAD7, IL21R, MYCBP2, STK10, HDAC7, BCAS4, TBC1D1, CCND3, NUDCD3, ARHGEF7, PLEKHA2, KRAS, PDE4B, RGS10, JADE2, MYO9B, GATD3, GAB2, SPACA1, IGLL5, RAD51AP2, FLT3, CD74, PLXNB2, PDCD4, RELT, PALM2AKAP2, PTK2B, DENND3, ZNF365, CD82, FKBP5, GNB1, FGR, DDIAS, IKZF3, MSI2, NDUFV2, BMF, SYVN1, TNFRSF13B, GH1, QRSL1, SLC37A1, CRYBG1, WIPI2, CLEC16A, PATL2, ANKRD33B, BCL11A, BACH2, ADORA2A, RNFT2, IGF2BP3, SPMIP7, HERPUD2, ARHGDIB, SEMA7A, RAPGEF1, CORO2A, CWC27, MAPK13, CLEC2D, PLGRKT, TFB1M, PHKB, BCL2L1, IL2RA, FSHR, RAPGEF6, KANSL1, FMNL1, LARP1, PTPA, H3C14, PLEK, GTF2I, SIK1, SUSD1, AKNA, PTMA, DNAJC5B, TLE4, LIN9, PPTC7, SAXO6, CD37, SLC2A5, PXK, LIMS1, ZBTB38, SORL1, YWHAE, ICA1, GPR3, PNOC, PISD, NFATC3, TRAK1, GZF1, PRELP, RGS13, LSM7, PLCG2, ECE1, LNPEP, EDEM1, NRN1, RHOH, COTL1, IQSEC1, SAMSN1, CLCN7, GSN, USP7, CHD9, USP3, TRAF3, LPCAT1, LAT2, KLF9, TEF, EPC1, FCRL3, SERINC5, CUL3, CHST11, ACSF3, ASB13, PRTFDC1, HSPA8, IRF1, PRKD3, RASA3, SLC39A13, HLA-DQA1, GDI2, BICRAL, PUS10, FIRRM, PTPN1, IRF4, SEL1L3, STAG3, MAP3K1, SCIMP, RIN3, RASSF6, APBB1IP, TMEM243, JMJD1C, ETS1, RAPGEF3, CR2, SLC9A9, NADK, AIM2, SIM1, ASXL1, MME, SRGN, GRID1, UNC5D, MYBPC2, ENTPD1, EPN2, CREB3L2, GPR15LG, ARL4C, CIITA, LIMK1, ADA, CDKN1B, DDIT4, PARP14, EVI2B, PLA2G15, E2F2, TACC1, MORC3, CLDN23, NAIF1, CHRNA9, NDUFAF6, MSH6, AZIN1, NUMB, SNX9, MEF2C, PLEKHG7, PALD1, HES1, CD58, TLE3, ZFAND3, STIM2, HSH2D, STAT5B, SULT1A4, B4GALT1, RASGEF1B, ARMH3, RASSF5, SH2B3, ELMO1, TRIO, DRAM1, HNRNPUL1, FOXJ2, NCK2, NLRC5, SIK3, SH3BGRL3, DNAJB12, BCL7A, MARCHF1, LY9, HIF1A, ELF1, RASSF2, SERTAD2, ECHDC3, ZMYND8, BANP, LONRF2, BET1, PIK3IP1, TNFRSF8, EEA1, MAP3K8, TMEM163, LYST, VAV2, ERAP2, RGCC, FAM78A, ASF1A, THEMIS2, SLAMF1, HLA-DOA, TRIM2, GRAMD4, ATXN1, WEE1, AGO2, ZFAND4, HDAC9, KARS1, CLIC4, IL4R, MARCHF3, RAC2, ACP5, RAD51B, KLF2, CPA6, ITGB1, FAABTP, CD83, RNF144B, TSPAN33, KLHL14, LYN, GPCPD1, N4BP3, LY86, TRAF5, FAM107B, LRRIQ4, SIAH2, STAMBPL1, LONRF1, GCM1, APOBEC3H, MAP4K4, SPRY2, NNMT, FCER2, PTPN18, NRROS, STX7, ILRUN, BICD1, TNFRSF13C, TESPA1, ADCY7, SPEN, MEX3C, FOXN3, RHOBTB2, CAPN14, GRHPR, NUAK2, ST3GAL5, WDFY4, FCRL5, MYO1E, DTNB, SYNE2, SELENOO, ACTN4, GPR152, ARHGAP15, MYO1A, MS4A1, NFKBIZ, MACROD2, GSAP, ARFGEF2, ZHX2, USP12, ENO4, MIDN, SPSB1, HTR3A, PPP6R1, VPREB1, CREB1, UCP2, CDH11, IL6, SLC45A4, SERHL2, BCL2A1, ATP8A1, MAP3K14, ADARB1, CAMKK2, SYTL3, CXCR4, MEF2D, CDKN1A, SREBF2, JSRP1, PRKCB, BCL2, ASB2, TAFA2, ESM1, GPR132, FSCN2, PIM1, ABCG1, POLR3K, ILDR1, IRF8, NLK, CTCF, LCP1, SYK, NSD3, PAG1, SLC15A4, XRRA1, PPP3CC, ZNF608, XXYLT1, PILRB, MAPKAPK2, IFNAR2, ADAM17, SGSM3, SPATA13, DNAJC15, VRK2, TENT5C, TTC7A, RIPOR2, GAB1, SGK1, TVP23A, SDK2, PTEN, GALNT2, FAM20B, SNX5, TBC1D22A, SMARCB1, LRCH3, INPP5D, FAM3C, ANP32B, SLC1A4, ADAMDEC1, KDM4B, HLA-DMA, EMP3, UBAC2, EBF1, IGSF9, CDC42EP3, PRDM2, RNF44, TMEM154, TNK2, SHISAL2A, MYH9, IRAG2, ARHGAP17, PACS1, SEPHS2, KLHDC4, NFYC, CD5, FYN, EEIG1, ANKRD13A, HOOK2, KLF6, USP6NL, DAPP1, IRF2, FBRSL1, SFTPB, LRRFIP1, UBE2N, SERPINA9, SETBP1, EEPD1, ZC3H7A, RREB1, VASH1, IL16, PRKCH, FCMR, HERPUD1, DNMBP, TOP1, SRSF3, OSBPL3, IRF2BP2, LOXL2, RTP5, MTDH, DCLK2, BCL6, ABCA6, CAMK2D, MCL1, TK2, SUGCT, PDE4A, FAM13B, MEF2B, MDM4, TPK1, ELK3, MICAL3, RPRD1B, EPS15L1, RAB35, MAPRE2, KDM8, FAM117A, CD300LB, GRK2, B3GLCT, CPNE5, INPP5A, QSOX2, SLC23A2, HMGB1, HHEX, CCND2, TTLL11, CCDC88C, CXXC5, TOX, EXT1, SPAG1, BASP1, ST14, ERGIC1, ARID1B, KLF12, CYTIP, GATAD2A, BANK1, SGPP1, PLEKHG4B, GMPR, TXNDC5, SNX8, ICOSLG, MAN1A1, ARHGEF18, VPS37B, CFAP20DC, LRRC32, PBX4, CASTOR1, CYRIA, PAX5, ITPRIP, MPEG1, PIM3, ZC3H12D, TRAF1, TBC1D2B, GRAP, KISS1R, CSNK1D, SERPINF1, SESN3, TNFRSF1B, FCHSD2, CCDC141, TENT4A, ST6GALNAC6, CTCFL, CCDC191, TOP3B, TPD52, PRDM15, ADORA3, CPM, BICD2, PIK3AP1, WIPF1, ZDHHC14, PREX1, CD47, RNGTT, HDAC1, SAMD15, TMEM131L, GCNT3, CD86, GAS7, DAD1, PRCD, SH3TC1, NBPF10, CCR6, FAM187B, ANKDD1A, HLA-DRA, PRAG1, CRYGS, CLNK, GINS3, SLC14A2, CD72, DIAPH1, WDR74, ZDHHC19, RGS1, CMIP, WASF2, DIPK1A, TEC, DNTT, ZNF831, SYNE1, ATF7IP, STRBP, TSPAN14, PRKRIP1, MBP, DTX1, DUSP22, CUX1, SEMA4A, KIF2C, LHPP, NINJ2, IDO2, NLRP6, TIFA, TRAPPC3, LBH, RMI2, ST8SIA4, NFATC2, IFNGR2, CFLAR, FBXO28, RHOQ, DNMT3A, KCNN4, LY75-CD302, EIF2AK3, KSR2, SEMA4D, KDM4C, SCML4, AHNAK, MOB3A, NAGK, CD27, ADAM19, CCR7, PDS5A, ARID1A, CCDC68, DENND4A, SNN, ACTB, SLC6A6, COBLL1, SREBF1, STK17B, CBLB, FOXO1, LEF1, DUSP10, UBE2G1, NOL4L, TGFBR2, BIK, ST3GAL2, EVL, SMAD3, BIRC3, CDC42SE2, KYNU, TMEM121, RAPGEF5, KLF13, JARID2, STX10, GPR183
Column: mmc5.xlsx-BCLvHCB_SEs-Unnamed_22; mmc5.xlsx-CLLvHCB_SEs-Unnamed_22; mmc5.xlsx-DLBCLvHCB_SEs-Unnamed_22; mmc5.xlsx-FLvHCB_SEs-Unnamed_22

Genes (644): HIVEP1, NUGGC, INPP5D, LYRM7, SYNE1, ARHGAP24, FYN, CREB1, PTPN18, SLC6A6, JAK1, TBC1D1, CCDC88C, TPD52, LPIN2, WIPI2, FMNL3, ITSN2, MSH2, PPP2R5C, FAM78A, RHBDD1, ZDHHC14, SEMA4A, RNF19B, TEF, RNFT2, RFTN1, FMNL1, SNX8, KYNU, AMN1, TMEM163, SIAH2, FOXK1, GATD3, WASF2, RNASET2, RABGAP1L, DAD1, LNPEP, ALPL, TRAK1, CEACAM21, ZCCHC7, TCF3, CPED1, LPIN1, CARS2, FAM187B, ACTN4, PPM1K, VOPP1, BCL2L1, ARMH1, MYL4, ANKRD33B, BLK, FARS2, STAM, ECE1, NUDCD3, CCDC191, PRTFDC1, RFC1, MYH9, JADE2, STK4, HHEX, ALCAM, CRYGS, LIMK1, BFSP2, NLRC5, SUGCT, RBM33, SHISAL2A, CUX1, SYNE2, DTNB, TBCD, LMNB1, PRDM15, BIRC3, PLXND1, DNAJB12, RAD51B, MAP3K5, FCHSD2, FOXN3, PRDM2, MAP3K14, MRPS27, LHPP, SORL1, VAV2, IRAK2, TXLNB, METTL8, SH3GL1, LCP1, NEK6, BICRAL, KANSL1, SAMD12, KLF9, VAV3, KLF13, ADARB1, CCDC141, RPRD1B, GRK5, LBR, CAMK2D, FAM3C, ACSF3, PLEK, PLCG2, CD300LB, ABCC1, PTPRJ, RNLS, CDC42SE2, LPP, SYBU, SIM1, TPK1, QSOX2, SMAD7, CD180, SEMA4D, SESN3, ZBTB16, SH3TC1, ARHGEF7, ARHGAP25, RABGEF1, COBLL1, GPM6A, PTAFR, MTCL2, PTPA, CRYBG1, PIM1, NCOA3, TNFSF9, ADAM28, BRD4, ZC3H12D, GAB1, RALGDS, SMARCE1, PAG1, IKZF3, RORA, SLC2A5, ARRDC2, HDAC4, ADA, CTCFL, FCRL4, SYTL3, PARP14, IRF2, ARMH3, MACROD2, USPL1, LARP1, SOBP, NEK7, IL6, MGAT5, WIPF1, BCL2, TESPA1, DNAJC15, EIF2AK3, TIAM2, GPR160, HMGB1, DAPP1, TGFBR2, TRANK1, DHTKD1, TTF1, ZMIZ1, SLC14A2, WDR74, SERTAD2, FAM20B, TP73, PITPNC1, DUSP1, USP12, TMEM131, CHST11, TFEC, CD83, GAS7, SNED1, TOX, CD80, CHD9, QPCT, SIAH1, STAT5B, LMO2, ARAP1, STK24, CBFA2T3, MAML2, ZNF395, N4BP3, ARL5A, PRKCH, SYK, ILDR1, ZFAND4, SPTBN1, GFOD1, KDM4C, ZFP36L1, DUSP22, KLF6, BCAS4, CDK14, GGA3, TMEM154, ZNF608, CD82, HIVEP3, STIM2, PPP3CC, ERAP2, PLEKHA2, POLR1A, SFTPB, SLC1A4, SSH2, TAGAP, HECW2, ZC3H7A, PBX4, ITPKB, NCOR2, NUMB, ST3GAL2, PACSIN2, HLA-DOA, RHOQ, GRAP, PRDM4, RASSF6, ASXL1, FCER2, PTPN1, ABCA6, GARRE1, GNG2, SETBP1, NFATC2, CYRIA, LBH, RAPGEF5, ETS1, GYPC, TRIO, SERINC5, MYO5C, MEF2C, ARHGAP26, AKAP13, SPRED2, SEPTIN9, JMJD1C, MAP4K4, PRKCD, ELMO1, IQCB1, LRCH1, RUBCN, RAB11FIP4, SGPP1, ZHX2, CPA6, WEE1, RRAS2, DNMT3A, RAB11FIP1, PDGFD, SIK3, FOXO1, DOP1B, STK10, ADTRP, TRIB1, SLC15A4, DENND3, SH3BP2, HTR3A, PRAG1, PCGF5, PTPRC, AGO2, TTC7A, LIMS1, RAPGEF1, EXOC2, MED26, SAMSN1, VXN, CELF2, FAM107B, MYO1E, CELSR1, MEF2D, STAMBPL1, MND1, RIPOR2, SH2B3, XXYLT1, AZIN1, ZNF532, DCAF12, VPS37B, NAGK, RFX3, ABCG1, SDK2, CXCR4, FBXO21, MYCBP2, CUL3, KIAA0040, SYPL1, ANKRD44, LDLRAD4, TPM4, IDO2, LSM14A, TRAF1, CROCC, PALD1, MAN1A1, ERGIC1, EHD3, ANP32B, MSI2, PTP4A2, RARA, RHEX, SGK1, KLHL6, MARCHF1, CAPZB, PNKD, DIP2C, ST8SIA4, KCNH8, PIK3AP1, RGS13, FLT3, ASAP1, TTC9, EBF1, BCL11A, DNMBP, TASOR2, PDS5A, KSR2, TNFAIP8, EHD4, ATXN10, NIN, RNGTT, MMP7, SLC44A2, CTIF, BANP, SMARCB1, RUNX3, IGF2BP3, TNK2, PELI1, NDUFV2, LPCAT1, TPST2, APBB1IP, GALNT2, UBE2N, ZFAND3, ZC3HAV1, TK2, DOCK10, RIN3, HIVEP2, SPAG1, MME, ARHGEF18, BICD2, EEPD1, TMSB10, MTSS1, PLEKHG1, COTL1, TMEM131L, XYLT1, CAPN14, ZBTB38, DENND4A, PHKB, FAM81A, NOL4L, ZMYND8, LY9, CD44, ANKRD46, TRAF3, EPS15, IRF8, SNX10, FSHR, GTF2I, PDE4B, TBL1XR1, GNB1, HIF1A, NCK2, UTRN, NFATC1, LAIR1, EYA3, PUS10, COL19A1, GNG7, KDM4B, TENT4A, SNX29, MAD1L1, OSBPL3, UGT2B17, SFMBT1, ENTPD4, TRIM8, E2F5, IKZF1, TCF4, TG, SNX6, LRRFIP1, GCNT2, HDAC9, ZNF710, CD5, IQSEC1, STX7, BACH2, ICA1, B3GNT7, ARHGAP15, ATP8A1, ADORA3, INPP5A, CLIC4, RHOBTB2, BANK1, MBP, CLEC16A, SNAP23, POLI, MARCHF3, ADCY7, OLFML2A, MAPRE2, ZNF365, RCSD1, CIITA, DCLK2, MAPK14, RMI2, ELF1, ACTB, ACTR3, TSPAN14, NLK, ADAM19, TNFRSF13B, UVRAG, MCTP2, BTLA, SLC45A4, PIP4K2A, MAPKAPK2, ILRUN, BICD1, SLC39A13, KLF12, LEF1, TIFA, UHRF2, B4GALT1, CFAP20DC, ASB2, NR4A1, DRAM1, ARID1A, YWHAE, SPATA13, CCR7, OTULIN, MTDH, TEC, BCAR3, PRKCB, SUSD6, KDM2B, SLC12A3, STEAP1B, USP7, GPCPD1, ST6GAL1, PLEKHF2, DIPK1A, PRKAR1B, RASSF5, NOSIP, UBASH3B, HIRA, CEMIP2, MORN3, NSMCE1, TLR10, RASSF2, SH3PXD2A, CD86, FOXJ2, IMMP2L, PARP1, ARFGEF2, SLC9A9, RAC2, GRAMD4, CYTIP, ZNF217, SLC39A10, NARS2, BPTF, OTUD1, SEMA7A, SIPA1L3, GPR132, CPM, CYTH1, NRROS, ZNF80, SFSWAP, GATAD2A, MDFIC, USP6NL, BCL2A1, RPIA, MYO18A, GSAP, PRKCE, SLC37A1, NSD3, TRAF5, ST3GAL5, FOXP1, OGDH, CIC, IRF2BP2, MAP3K8, MCPH1, ST3GAL1, GRAPL, RUBCNL, EPC1, IRAG2, SMAD3, PSMD13, FGD2, PPP1R16B, SPMIP7, RASA3, EPS15L1, TVP23A, TBC1D22A, SMAP2, LYN, GPT2, ELK3, CAMKK2, HLA-DQB1, MAP3K1, SEL1L3, TBC1D2B, RPTOR, ARSB, STK17B, ACKR3, CHRAC1, HERPUD1, RASGRP3, STRBP, SYNE3, CXXC5, ASB13, ADGRE5, TTLL11, UBE2G1, PREX1, EVL, SLC38A1, CBLB, RAPGEF3, FAM117A, B4GALT5, ARID5B, TM9SF2, CMIP, USP3, ETV6, FLI1, PAX5, PWWP2B, HSH2D, TACC1, SLC23A2, CDC123, ATXN1, RIPOR1, FAM13B, SIK1, IGLL5, ATF7IP, RREB1, ADAM17, NINJ2, GRHPR, CDC42EP3, B3GLCT, SRSF3, PACS1
Column: mmc5.xlsx-BCLvHCB_SEs-Unnamed_27; mmc5.xlsx-CLLvHCB_SEs-Unnamed_27; mmc5.xlsx-DLBCLvHCB_SEs-Unnamed_27; mmc5.xlsx-FLvHCB_SEs-Unnamed_27

Paper: PMC8403728
